Paper: PMC12582025
Source: Rummagene, which extracts columns of genes from supplementary tables. Genes are given as human symbols even where the study used another organism, and not in the table's order.

Column: zcaf040.nxml-Table_1-Target_protein
Genes (5): ATM, MUS81, PCNA, RAD51, USP1

Column: zcaf040.nxml-Table_2-Target_protein
Genes (7): ATR, CHEK1, PARG, PRKDC, RAD51, TOP1, WRN
